Gene lists read by software from the paper's tables and supplementary files (Rummagene). Names were converted to human gene symbols, whatever the organism studied; row order is not kept.

Genes (2157): A1BG, A2M, ABCA1, ABCA10, ABCA5, ABCA6, ABCA8, ABCA9, ABCC5, ABCC9, ABCD4, ABCE1, ABCF1, ABCG1, ABHD14B, ABHD17A, ABHD3, ABI1, ABI2, ABI3BP, ABLIM1, ABLIM2, ABLIM3, ABRACL, ACAA2, ACAP1, ACAP2, ACHE, ACKR1, ACKR3, ACO2, ACSL1, ACSL3, ACTA2, ACTG2, ACTN1, ACTN2, ACTR1A, ACVRL1, ADA, ADAM15, ADAM17, ADAMTS1, ADAMTS4, ADAMTS5, ADAMTS9, ADAMTSL4, ADAP2, ADAR, ADCY3, ADD3, ADGRE5, ADGRF5, ADGRG1, ADGRL4, ADH1B, ADH1C, ADISSP, ADM5, ADRA2B, ADSL, ADSS1, AEBP1, AFDN, AGAP2, AGBL1, AGL, AGT, AGTR1, AHCYL1, AHI1, AIF1, AIF1L, AIG1, AK6, AKAP1, AKAP6, AKIRIN2, AKNA, AKR1C1, AKR1C2, AKR1C3, ALDH1A1, ALDH1A3, ALDH3A2, ALDH9A1, ALG5, ALOX5AP, ALPK3, AMPD1, ANAPC5, ANG, ANGPT2, ANGPTL1, ANGPTL2, ANGPTL4, ANK1, ANKRD1, ANKRD11, ANKRD2, ANKRD23, ANKRD29, ANKRD35, ANKRD37, ANKRD40, ANKRD65, ANO1, ANP32E, ANTXR1, ANTXR2, ANXA3, AOC3, AOPEP, AP1S2, AP2B1, APH1A, APMAP, APOBEC2, APOBEC3C, APOBEC3G, APOC1, APOE, APOL3, APOLD1, AQP1, AQP3, AR, AREG, ARF6, ARFGAP2, ARFGAP3, ARFRP1, ARHGAP1, ARHGAP10, ARHGAP15, ARHGAP18, ARHGAP24, ARHGAP29, ARHGAP30, ARHGAP5, ARHGDIB, ARHGEF1, ARHGEF12, ARHGEF17, ARHGEF2, ARHGEF25, ARHGEF7, ARID5A, ARIH2, ARL1, ARL3, ARL4A, ARL4C, ARL4D, ARL5B, ARL8B, ARPC1A, ARPC5L, ARPP21, ARRB2, ARRDC2, ART3, ASAP1, ASB15, ASB2, ASB5, ASB8, ASPN, ASS1, ATF6B, ATG12, ATG3, ATL3, ATM, ATOH8, ATP13A3, ATP1A2, ATP1B1, ATP2A1, ATP2A2, ATP2B1, ATP2B4, ATP6AP1, ATP6V0A1, ATP6V1B2, ATXN10, AVPR1A, AXL, AZI2, AZIN1, B4GALT1, B4GALT5, BABAM1, BACE2, BAD, BAG6, BASP1, BAZ1A, BAZ1B, BAZ2B, BCAM, BCKDK, BCL2, BCL2A1, BCL2L1, BCL6, BCL7C, BDH2, BDP1, BEST3, BGN, BICC1, BID, BIN2, BIRC2, BIRC3, BLCAP, BLVRA, BMERB1, BMP4, BMP5, BMPR2, BNIP2, BOC, BOD1, BORCS7, BPTF, BRD3, BRMS1, BTN3A2, BTNL9, BUD23, C11orf96, C12orf75, C1QA, C1QB, C1QC, C1QTNF1, C1QTNF2, C1QTNF3, C1QTNF9, C1R, C1RL, C1S, C1orf122, C1orf162, C1orf54, C1orf56, C22orf39, C3, C3AR1, C5AR1, C5orf15, C5orf24, C6orf62, C8orf33, CA4, CA8, CABIN1, CACNA2D1, CACNB1, CACNG1, CADM2, CALCRL, CALD1, CALHM2, CAMK1, CAMK2B, CAMK2G, CAMK2N1, CAP2, CAPG, CARD16, CARD8, CARHSP1, CASC3, CASP1, CASP4, CASQ1, CASQ2, CAT, CAV1, CAV2, CAV3, CAVIN2, CBLB, CBR3, CBX5, CBX6, CBY1, CCDC124, CCDC186, CCDC3, CCDC80, CCDC85A, CCDC88A, CCDC90B, CCL13, CCL14, CCL20, CCL3, CCL3L1, CCL4, CCL4L2, CCL5, CCN1, CCN5, CCNB1IP1, CCND1, CCND2, CCND3, CCNG2, CCNL2, CCR1, CCRL2, CCSER2, CCZ1, CD14, CD163, CD2, CD247, CD248, CD300E, CD302, CD320, CD34, CD36, CD37, CD3D, CD3E, CD3G, CD4, CD40, CD48, CD52, CD53, CD68, CD69, CD7, CD79A, CD79B, CD82, CD83, CD8A, CD93, CDC26, CDC42BPA, CDC42EP1, CDC42EP3, CDC42EP4, CDC42SE2, CDC5L, CDC73, CDH13, CDH15, CDH5, CDH6, CDK2AP2, CDK4, CDKN1B, CDKN1C, CDO1, CDS2, CEBPZOS, CELF1, CEMIP2, CEP350, CEP68, CEP85L, CERS2, CES1, CETN2, CFH, CFI, CFP, CHCHD3, CHCHD5, CHD2, CHID1, CHLSN, CHPT1, CHRDL2, CHRNA1, CHRNB1, CHST12, CHST7, CIAO2A, CILP, CIMAP1B, CISD2, CISD3, CKB, CKLF, CKMT2, CKS1B, CKS2, CLASRP, CLCN5, CLDN11, CLDN5, CLEC10A, CLEC11A, CLEC14A, CLEC2D, CLEC4E, CLEC7A, CLIC2, CLIC3, CLIP1, CLIP4, CLK4, CLMN, CLNS1A, CLPP, CLTC, CMC1, CMSS1, CMTM3, CMTM8, CMYA5, CNDP2, CNGA1, CNKSR1, CNN1, CNN2, CNOT2, CNOT6L, CNPY3, CNRIP1, COA4, COBLL1, COL12A1, COL14A1, COL15A1, COL18A1, COL1A1, COL1A2, COL27A1, COL3A1, COL4A3, COL6A1, COL6A2, COL6A3, COL8A1, COPRS, COPS4, COPS8, COQ10A, COQ10B, COQ8A, COQ9, CORO1A, CORO1C, CORO6, COTL1, COX11, COX4I2, COXFA4L2, COXFA4L3, CPB1, CPE, CPEB4, CPED1, CPM, CPNE1, CPNE8, CPVL, CREB1, CREB3, CREB5, CREBRF, CRELD2, CREM, CRIM1, CRISPLD2, CRTC3, CRY2, CRYL1, CRYZL1, CSDC2, CSF1, CSF1R, CSF3R, CSNK1E, CSPG4, CSRP1, CSRP2, CSRP3, CST7, CSTA, CTBS, CTHRC1, CTNNAL1, CTNNBIP1, CTNND1, CTSB, CTSC, CTSG, CTSH, CTSK, CTSS, CTSW, CTSZ, CUTC, CXCL14, CXCL16, CXCL2, CXCL3, CXCL8, CXCR4, CXXC5, CYB5B, CYBA, CYBB, CYBRD1, CYFIP1, CYGB, CYLD, CYP1B1, CYP27A1, CYP4B1, CYRIA, CYRIB, CYTH2, CYTH3, CYTIP, CYYR1, DAAM1, DAAM2, DAB2, DACT3, DAG1, DAPK2, DAPK3, DARS1, DBN1, DCBLD1, DCLK1, DCTD, DCTN6, DDIT4L, DDOST, DDR2, DDX1, DECR1, DEDD2, DEGS1, DELE1, DENND2B, DENND2C, DENND2D, DERL1, DGCR6L, DGKD, DGKZ, DHRS4L2, DIAPH1, DIMT1, DIPK2B, DKK3, DLC1, DLD, DLGAP4, DLK1, DLL4, DMAC1, DMD, DMPK, DNAJA4, DNAJB11, DNAJB14, DNAJB2, DNAJB9, DNASE2, DNPH1, DOCK9, DOK2, DPT, DPYSL2, DRAM2, DSE, DTNA, DTX3, DUSP2, DUSP22, DUSP23, DUSP26, DUSP6, DYNLT3, EBAG9, EBF1, EBF2, EBNA1BP2, EBPL, ECE1, ECHDC1, ECHDC2, ECI2, ECM1, ECM2, ECRG4, ECSCR, ECSIT, EDN3, EDNRA, EDNRB, EEA1, EEF1A2, EFCAB14, EFEMP1, EFHC1, EFHD1, EFHD2, EFNA1, EFNB2, EGF, EGFL7, EGFLAM, EGFR, EGLN1, EHBP1L1, EHD1, EHD2, EHD4, EIF2AK2, EIF2S1, EIF4E2, ELAVL1, ELF1, ELF2, ELK3, ELN, ELOF1, ELOVL5, EMC10, EMC2, EMCN, EMD, EMG1, EMILIN1, EMILIN2, EML4, EMP1, ENAH, ENG, ENPP1, ENTPD1, EPAS1, EPB41L1, EPB41L2, EPDR1, EPS8, ERCC1, EREG, ERFE, ERG, ERGIC1, ERGIC2, ERICH1, ERRFI1, ESAM, ESF1, ETF1, ETFA, ETHE1, ETS1, EVA1C, EVI2A, EVI2B, EVL, EXOC7, EZR, F10, F13A1, F3, F8, FAAP20, FABP3, FABP4, FAM107A, FAM107B, FAM110B, FAM114A1, FAM120A, FAM162B, FAM167B, FAM177A1, FAM241A, FAM32A, FAM43A, FAP, FBLIM1, FBLN1, FBLN2, FBLN5, FBN1, FBXL15, FBXL5, FBXW5, FCER1G, FCGR2A, FCGR2B, FCGR3A, FCN1, FDX1, FEM1A, FERMT2, FERMT3, FGF7, FGFBP2, FGFR1, FGFR4, FGL2, FGR, FHL2, FHL5, FHOD1, FIBIN, FIGN, FITM1, FKBP10, FKBP11, FKBP9, FLCN, FLI1, FLII, FLNC, FLOT1, FLT1, FMO2, FN1, FNBP1, FNBP1L, FNBP4, FNDC3B, FNIP2, FNTA, FOLR2, FOXO1, FOXS1, FPR1, FRA10AC1, FRMD3, FRMD4A, FRMD4B, FRY, FRYL, FRZB, FSTL1, FUBP1, FXYD6, FYB1, FYN, FYTTD1, G0S2, GADD45G, GALNT15, GAMT, GARRE1, GAS1, GAS6, GAS7, GASK1B, GATA2, GBE1, GBP1, GBP2, GBP4, GCA, GCC2, GCSH, GDI1, GDNF, GEM, GFOD1, GFPT2, GFRA1, GFUS, GGCT, GGT5, GGT7, GID8, GIMAP1, GIMAP4, GIMAP6, GIMAP7, GIPC2, GJA1, GJA4, GJC1, GK, GLA, GLG1, GLIPR1, GLIPR2, GLRX5, GLTP, GMFG, GMPR, GNA13, GNA15, GNAI1, GNG12, GNG2, GNL3, GNLY, GOLGA7, GOLGB1, GOLM2, GPAA1, GPAT2, GPATCH2L, GPATCH8, GPC1, GPCPD1, GPD1, GPIHBP1, GPM6B, GPR146, GPR183, GPR34, GPR65, GPRC5A, GPRC5B, GPRC5C, GPRIN3, GPSM3, GPX8, GRAMD1A, GRB2, GREM1, GRHPR, GRINA, GRIP2, GRK5, GSDMD, GSTM3, GTF2B, GTF2F1, GUCY1A1, GUCY1A2, GUCY1B1, GZMA, GZMB, GZMH, GZMK, GZMM, HACD1, HADH, HAGH, HBEGF, HCK, HCLS1, HCST, HDAC1, HDAC4, HDAC5, HDAC7, HDDC2, HDLBP, HEBP2, HEXIM1, HEY1, HEY2, HHATL, HIBADH, HIC1, HIF1A, HIF3A, HIGD1A, HIGD1B, HM13, HMCN2, HMOX1, HMOX2, HNMT, HNRNPAB, HNRNPL, HNRNPUL1, HOOK2, HOPX, HPCAL1, HPF1, HPGDS, HRC, HSD17B10, HSD17B12, HSD3B7, HSF1, HSF4, HSPA12B, HSPA4, HSPA6, HSPB2, HSPB3, HSPB6, HSPB7, HSPB8, HSPG2, HTRA1, HTRA3, HVCN1, HYAL1, HYAL2, HYI, ICAM1, ICAM2, ICAM3, ID1, IDH2, IDI1, IFI27, IFI30, IFI35, IFI44, IFI44L, IFI6, IFIT1, IFIT3, IFITM1, IFNAR1, IFNG, IFNGR2, IFRD2, IFT25, IFT57, IGF1, IGFBP2, IGFBP3, IGFBP4, IGFN1, IGSF6, IKZF1, IL10, IL10RA, IL17D, IL1B, IL1R1, IL1R2, IL1RN, IL2RB, IL2RG, IL33, IL3RA, IL6, IL6R, IL7R, ILF2, IMP3, IMP4, INAFM1, INF2, INMT, INO80C, INPP4B, INSIG1, INTS11, INTS6, IP6K3, IRAG1, IRAK3, IRF8, IRS2, ISG20, ISLR, ISOC1, ISYNA1, ITGA1, ITGA5, ITGA6, ITGA7, ITGA8, ITGB2, ITGBL1, ITIH5, ITM2A, ITM2C, ITPA, ITPRID2, ITSN2, IVNS1ABP, JAG1, JAM2, JCHAIN, JPT1, JSRP1, KANK1, KANK2, KANK3, KANSL1, KAT2A, KAT5, KCNA5, KCNAB1, KCNE4, KCNJ8, KCNMB1, KCNN3, KCTD12, KDM6B, KIAA0040, KIAA0232, KIDINS220, KIF1B, KIF1C, KLC1, KLHDC2, KLHDC3, KLHL21, KLHL23, KLHL24, KLHL30, KLHL40, KLRB1, KLRD1, KLRF1, KMT2A, KPNA3, KRAS, KREMEN1, KYNU, LAMA2, LAMA4, LAMA5, LAMC1, LAP3, LAPTM4B, LAPTM5, LARP6, LASP1, LAT, LAT2, LBH, LBR, LCK, LCP1, LCP2, LDB2, LDB3, LDLR, LENG8, LEPR, LEPROTL1, LETMD1, LGALS9, LGI4, LGMN, LGR5, LHFPL6, LIFR, LILRB2, LILRB5, LIMA1, LIMD2, LIMS2, LIPA, LMAN1, LMBRD1, LMCD1, LMF2, LMO7, LMOD1, LMOD2, LMOD3, LNX1, LOXL1, LPAR6, LPIN1, LPL, LRCH3, LRG1, LRP1, LRRC2, LRRC25, LRRC32, LRRC39, LRRC59, LRRFIP2, LRRN4CL, LSM1, LSM10, LST1, LTB, LTBP1, LTBP2, LTBP3, LTBP4, LTC4S, LUM, LUZP1, LY86, LY96, LYAR, LYN, LYRM4, LYVE1, LYZ, M6PR, MACF1, MACO1, MACROD1, MAF, MAFB, MAFG, MAFK, MAGEH1, MAL, MALL, MALSU1, MAMDC2, MAN1A1, MANBAL, MAP1B, MAP3K11, MAP3K13, MAP3K2, MAP3K7CL, MAP3K8, MAP7D3, MAPK1IP1L, MAPRE2, MAPRE3, MARCKS, MARCKSL1, MARCO, MAST4, MATN2, MAX, MCAM, MCF2L, MCTS1, MCUB, MDFIC, MEA1, MECOM, MECP2, MED30, MEDAG, MEF2A, MEF2D, MEOX1, MEST, METRNL, MFAP4, MFAP5, MFGE8, MFSD1, MGAT1, MGLL, MGST1, MGST2, MICAL1, MIDEAS, MIER2, MIMS2, MITD1, MLIP, MLLT10, MLXIP, MMP14, MMP2, MMRN2, MNAT1, MNDA, MOB2, MOCS2, MPEG1, MPRIP, MPV17, MPZL1, MRC1, MRC2, MRGPRF, MRPL10, MRPL11, MRPL12, MRPL13, MRPL14, MRPL16, MRPL2, MRPL21, MRPL24, MRPL34, MRPL36, MRPL40, MRPL42, MRPL9, MRPS18C, MRPS23, MRPS26, MRPS31, MRPS5, MS4A1, MS4A4A, MS4A6A, MS4A7, MSC, MSI2, MSR1, MSRB2, MSRB3, MT1A, MT1M, MTSS1, MTX2, MVP, MX1, MXD1, MXI1, MXRA8, MYADML2, MYBPC1, MYBPC2, MYCBP2, MYCT1, MYF5, MYF6, MYG1, MYH1, MYH11, MYH2, MYH7, MYH7B, MYL3, MYLK, MYLK2, MYO1B, MYO1F, MYO1G, MYOC, MYOD1, MYOM1, MYOT, MYOZ2, MYPN, MZB1, NAA50, NABP1, NAGK, NANS, NAP1L4, NAPRT, NASP, NAV1, NAXE, NBEAL1, NBL1, NCALD, NCBP2, NCF1, NCF2, NCF4, NCKAP1L, NCOR2, NCR3, NDN, NDRG1, NDUFA7, NDUFA9, NDUFAF2, NDUFAF4, NDUFAF8, NEB, NECAP2, NECTIN2, NEDD9, NEGR1, NELFE, NES, NET1, NEU1, NEURL1B, NEXN, NFASC, NFATC3, NFIA, NFIX, NFKB1, NFKB2, NFKBID, NFKBIZ, NHERF2, NIBAN1, NICOL1, NID1, NIFK, NINJ1, NKG7, NLRP3, NMD3, NME1, NME4, NMI, NMRK1, NOB1, NOSTRIN, NOTCH2, NOTCH3, NOTCH4, NOVA1, NOX4, NPDC1, NPHP1, NPM3, NPPC, NQO1, NR1D1, NR1H2, NR2F2, NR4A2, NR4A3, NRAP, NRDC, NRGN, NRIP1, NRIP2, NRN1, NRP1, NRP2, NSMCE1, NT5C, NT5C2, NT5C3B, NT5DC2, NT5E, NTN4, NTRK2, NTRK3, NUCB2, NUDT14, NUFIP2, NUP214, NXT1, OAF, OAT, OAZ2, OBSCN, OCIAD2, ODC1, OFD1, OGFRL1, OGN, OGT, OLA1, OLFML2B, OLFML3, OLR1, OR51E1, OSBPL1A, OSBPL6, OSBPL8, OSBPL9, OSR2, OSTF1, OTUD1, P2RY14, P4HA1, PABIR1, PACSIN2, PACSIN3, PADI2, PAFAH1B2, PAK2, PALM, PALMD, PAM, PAMR1, PARL, PARM1, PARP1, PARP14, PARP8, PARVA, PARVB, PAX7, PAXX, PBRM1, PBX1, PBXIP1, PCDH18, PCGF2, PCID2, PCMTD2, PCNT, PCOLCE, PCOLCE2, PCSK7, PCYOX1, PDCD10, PDCD4, PDCD6IP, PDCL3, PDE4B, PDE4D, PDE4DIP, PDE5A, PDE7A, PDGFA, PDGFRA, PDGFRB, PDGFRL, PDHA1, PDLIM4, PDPN, PDXK, PEBP4, PECAM1, PEG10, PFDN4, PFDN6, PFKFB3, PFKM, PGAM2, PGF, PGLS, PGM1, PGM5, PHACTR1, PHACTR4, PHF1, PHF20L1, PHF5A, PHGDH, PHKG1, PHLDA2, PHLDA3, PHLDB1, PHLDB2, PHTF2, PI16, PIAS2, PID1, PIGT, PIH1D1, PIK3C2A, PIK3IP1, PIK3R3, PILRA, PIM1, PIM2, PINK1, PIP4K2A, PIP4P2, PIP5K1B, PITPNB, PKIA, PKIG, PKN2, PLA2G2A, PLAAT4, PLAC8, PLAC9, PLAGL1, PLAU, PLAUR, PLBD1, PLEK, PLEKHA4, PLEKHB2, PLEKHF1, PLEKHJ1, PLEKHO1, PLIN3, PLIN4, PLIN5, PLK2, PLK3, PLLP, PLN, PLOD1, PLSCR4, PLTP, PLVAP, PLXDC1, PLXDC2, PLXND1, PMAIP1, PMPCB, PMVK, PNMA1, PNMT, PNPLA2, PNPLA8, PODN, PODXL, POLD2, POLR1F, POLR1H, POLR2B, POLR2C, POLR2H, POLR3GL, PON2, POPDC2, POR, PPA2, PPDPFL, PPIC, PPIE, PPIF, PPIL4, PPL, PPM1A, PPM1B, PPM1G, PPP1R10, PPP1R12A, PPP1R12B, PPP1R12C, PPP1R14A, PPP1R14B, PPP1R14C, PPP1R18, PPP1R27, PPP1R3A, PPP1R3C, PPP1R7, PPP2R5A, PPP2R5C, PPP2R5E, PPP4R2, PPP6C, PPTC7, PRCP, PRELID3B, PRELP, PRF1, PRG4, PRKAA2, PRKCH, PRKCSH, PRKG1, PRKRA, PRMT9, PROCR, PROS1, PROX1, PRPF31, PRPSAP1, PRRC2B, PRRX1, PRSS23, PRXL2A, PRXL2C, PSMB9, PSMD13, PSMD14, PSMD3, PSMF1, PTBP1, PTEN, PTGDS, PTGER4, PTGFR, PTGIS, PTGS2, PTK2, PTN, PTPN12, PTPN2, PTPN6, PTPN7, PTPRB, PTPRC, PTPRE, PTPRG, PWP1, PXDC1, PXDN, PXN, PYCARD, PYGM, PYHIN1, QTRT1, R3HDM2, RAB20, RAB21, RAB31, RAB32, RAB5IF, RAB6A, RAC2, RAF1, RALB, RALBP1, RALGDS, RAMP1, RAMP2, RAMP3, RAPGEF3, RAPGEF5, RAPSN, RARRES1, RARRES2, RASA4, RASD1, RASGEF1B, RASGRP2, RASIP1, RASL12, RASSF1, RASSF3, RASSF4, RASSF5, RB1, RBBP6, RBFOX1, RBFOX2, RBM24, RBM26, RBMS3, RBP1, RBP7, RBPMS, RBPMS2, RCAN2, RCN3, RCSD1, REL, REM1, RERE, RERG, RERGL, RESF1, RETREG1, REV3L, RFC1, RFTN1, RGL1, RGL2, RGL3, RGMA, RGS1, RGS10, RGS16, RGS2, RGS5, RHOBTB1, RHOBTB3, RHOF, RHOG, RHOH, RHOQ, RICTOR, RILPL2, RIN2, RIPK2, RIPOR3, RNASE1, RNASE4, RNASE6, RNASET2, RND1, RND3, RNF10, RNF130, RNF144B, RNF145, RNF146, RNF149, RNF167, RNF187, RNF213, ROBO4, ROCK2, RORA, RPA2, RPAIN, RPF1, RPF2, RPGR, RPL3L, RPL7L1, RPS6KB2, RRAD, RRAS, RSBN1L, RSRC1, RSU1, RTCB, RTL8A, RTN2, RUNX1T1, RUNX3, RYR1, S100A1, S100A12, S100A16, S100A8, S100A9, S1PR1, SAE1, SAMD3, SAMD4A, SAMSN1, SAP30BP, SAR1B, SASH1, SBSPON, SCARA5, SCARF1, SCML1, SCN1B, SCN4B, SCN7A, SCOC, SCPEP1, SDC2, SDC4, SDF2L1, SDHA, SEC11C, SEC13, SEC14L1, SEC23A, SEC31A, SELE, SELENBP1, SEMA6C, SEPHS2, SEPTIN1, SEPTIN11, SEPTIN4, SEPTIN6, SEPTIN9, SERPINA1, SERPINB9, SERPINE2, SERPINI1, SERTAD3, SESN1, SESTD1, SFRP4, SGCA, SGCE, SGCG, SGK1, SH2D3C, SH3BGR, SH3BP5, SH3RF1, SHE, SIRAL2, SIRT2, SIX1, SKAP1, SKIC8, SKIL, SLA, SLBP, SLC12A2, SLC14A1, SLC16A10, SLC16A7, SLC1A5, SLC20A2, SLC25A36, SLC29A1, SLC2A4, SLC36A2, SLC38A1, SLC38A11, SLC40A1, SLC43A3, SLC44A1, SLC44A2, SLC47A1, SLC4A7, SLC5A3, SLC66A3, SLC75A1, SLC7A2, SLC7A6, SLC7A7, SLC9A9, SLCO4A1, SLFN5, SLIT3, SLMAP, SLPI, SLU7, SMAGP, SMAP2, SMARCB1, SMARCC2, SMARCD3, SMCHD1, SMG1, SMIM10, SMIM14, SMIM20, SMIM3, SMOC2, SMPDL3A, SMPX, SMS, SMTN, SMTNL2, SNCG, SNRK, SNRNP27, SNRPA1, SNTB2, SNX5, SNX7, SNX9, SOCS1, SOCS2, SOD3, SORBS1, SORBS2, SORBS3, SORT1, SOX17, SOX4, SOX6, SP110, SPAG9, SPARC, SPART, SPATS2L, SPCS3, SPECC1, SPEG, SPG21, SPG7, SPI1, SPOCK2, SPON2, SPPL2A, SPRY2, SPRYD3, SPTAN1, SPTB, SPTLC1, SRGN, SRL, SRM, SRP19, SRP72, SRPK2, SRPK3, SRPX, SRPX2, SS18L2, SSBP2, SSH2, SSPN, SSTR2, ST3GAL5, STAB1, STAC3, STAG2, STARD3, STARD3NL, STARD7, STC1, STEAP4, STK17A, STK17B, STK25, STK4, STX11, STX16, STX4, STXBP2, STXBP6, SUCLG2, SUGP2, SUMF2, SURF1, SURF4, SVEP1, SVIL, SVIP, SWAP70, SYNGR1, SYNJ2BP, SYNM, SYNPO, SYNPO2, SYPL2, SYTL1, SYTL3, SZRD1, TACC2, TADA3, TAGAP, TAOK3, TAP1, TAP2, TARDBP, TATDN1, TBC1D1, TBC1D10C, TBL1XR1, TBX2, TCEA2, TCEA3, TCEAL7, TCF7L2, TCIM, TCN2, TEAD1, TECRL, TENT5A, TES, TESC, TEX264, TFDP2, TFF3, TGFB1, TGFB1I1, TGFBR3, TGIF1, TGM2, THBD, THBS1, THBS2, THBS4, THOC2, THUMPD1, THYN1, TIE1, TIMM10, TIMM17B, TIMM44, TIMP3, TIMP4, TINAGL1, TINF2, TJP1, TLE5, TLN2, TM2D1, TM4SF1, TM4SF18, TM9SF3, TMA16, TMC6, TMED3, TMED5, TMED7, TMEM106B, TMEM106C, TMEM11, TMEM120A, TMEM176A, TMEM176B, TMEM179B, TMEM183A, TMEM204, TMEM233, TMEM243, TMEM245, TMEM255B, TMEM259, TMEM273, TMEM38A, TMEM38B, TMEM47, TMEM51, TMEM52, TMEM70, TMEM87A, TMEM88, TMEM98, TMOD3, TMT1A, TMX1, TMX2, TMX4, TNFAIP1, TNFAIP2, TNFAIP3, TNFAIP6, TNFAIP8, TNFRSF12A, TNFRSF1B, TNFRSF21, TNFSF10, TNFSF12, TNFSF13B, TNIP1, TNK2, TNKS2, TNNI2, TNPO1, TNS1, TNS2, TNXB, TOB2, TOM1, TOP1, TOPORS, TOR1AIP2, TPD52, TPD52L1, TPD52L2, TPGS1, TPP1, TPPP3, TPSAB1, TPSB2, TPST2, TRABD, TRAF3IP3, TRAPPC4, TRAPPC6A, TRDN, TRIM13, TRIM16, TRIM22, TRIM38, TRIM54, TRIM56, TRIM63, TRIM72, TRIM8, TRIP6, TRMT1, TSHZ2, TSNAX, TSPAN13, TSPAN14, TSPAN15, TSPAN3, TSPAN7, TSPYL1, TSPYL2, TSTD1, TTC14, TTC19, TTLL7, TTN, TTYH3, TUBA1C, TUBA4A, TUBB2A, TUBB2B, TUSC2, TUT4, TWF2, TWSG1, TXLNB, TXNDC12, TXNDC15, TYROBP, U2AF1L4, U2AF2, UAP1, UBA1, UBA2, UBAC1, UBE2G1, UBE2G2, UBE2K, UBE2Q2, UBE2R2, UBE3A, UBFD1, UBL3, UBR3, UBXN6, UCP2, UCP3, UFD1, UGCG, UGDH, UNC45A, UNC50, UPP1, UQCC2, UQCC5, URM1, USP15, USP2, USP34, USP53, USP54, UTP11, UTRN, VAMP8, VASN, VAT1, VBP1, VCAN, VCL, VEGFA, VEGFD, VIT, VMA21, VOPP1, VPS36, VPS37B, VPS4A, VPS72, VPS8, VSIG4, VTI1B, VWF, WARS1, WAS, WASHC1, WASL, WBP11, WDR33, WDR43, WDR45, WEE1, WFDC1, WIPF1, WNK1, WTIP, WWTR1, XAF1, XCL1, XCL2, XIRP1, XIRP2, XRN2, YAF2, YAP1, YIF1A, YIPF6, YME1L1, YPEL2, YTHDC1, YTHDF2, ZBED11, ZBTB38, ZBTB43, ZBTB7A, ZC3H12A, ZC3HAV1, ZDHHC4, ZFAND1, ZFAND2A, ZFAND2B, ZFHX3, ZFHX4, ZFR, ZFTRAF1, ZIC1, ZNF106, ZNF267, ZNF302, ZNF32, ZNF331, ZNF385D, ZNF503, ZNF511, ZNF580, ZNF593, ZNF644, ZNF703, ZSCAN18
Column: mmc8.txt--NAME

Paper: PMC11872574 (part 2 of 2)
